Source: Rummagene, which extracts columns of genes from supplementary tables. Genes are given as human symbols even where the study used another organism, and not in the table's order.

Genes (22): IL7R, CD14, CD33, CD4, ENTPD1, CD163, CD8A, HAVCR2, CCR6, ICOS, NCAM1, CD274, CD19, CCR4, KLRC1, CXCR3, B3GAT1, CCR7, CD27, KLRB1, CD38, TIGIT
Column: 41523_2024_638_MOESM1_ESM.pdf-2-Antibody_Marker

Paper: PMC11039627
